Paper: PMC5118755
Gene lists read by software from the paper's tables and supplementary files (Rummagene). Names were converted to human gene symbols, whatever the organism studied; row order is not kept.

Column: ijmsv13p0841.nxml--Gene
Caption: with 2 ± 0.2 A260/A280 ratio were selected. Complementary DNA (cDNA) was synthesized with **1**  List of primers used for RT-qPCROCT4SOX2NANOGFABP4LPLPPARγBMP2ONRUNX2TNNT2α-SMAACTC1DesminYWHAZ
Genes (11): NANOG, TNNT2, SOX2, FABP4, RUNX2, ACTC1, YWHAZ, POU5F1, BMP2, SPARC, LPL
